Paper: PMC7259379
Source: Rummagene, which extracts columns of genes from supplementary tables. Genes are given as human symbols even where the study used another organism, and not in the table's order.

Column: Table_1.XLSX-Hoja_1_-_TableS1-Unnamed_1
Caption: 2. Networks for the other subtypes and the normal tissue can be found at **Figures S1–S4**  Click here for additional data file
Genes (38): ANLN, BAG1, BCL2, BIRC5, CCNB1, CDC20, CDC6, CDH3, CENPF, CEP55, CXXC5, EGFR, ERBB2, ESR1, EXO1, FOXA1, GPR160, GRB7, KIF2C, KRT14, KRT5, MAPT, MELK, MKI67, MLPH, MMP11, MYBL2, MYC, NDC80, ORC6, PGR, PTTG1, RRM2, SFRP1, SLC39A6, TYMS, UBE2C, UBE2T

Column: Table_1.XLSX-Hoja_1_-_TableS1-Unnamed_2; Table_1.XLSX-Hoja_1_-_TableS1-Unnamed_3
Caption: 2. Networks for the other subtypes and the normal tissue can be found at **Figures S1–S4**  Click here for additional data file
Genes (80): ANLN, ATF1, BARX2, BRIP1, CCNA2, CCNB1, CCNB2, CDC20, CENPA, CKAP5, CTCF, DEPDC1B, DTL, E2F1, E2F2, E2F7, E2F8, EBF1, EGR2, ELF1, ELF3, ELF5, EMX2, ETV2, EXO1, FANCG, FOXM1, FOXP1, GATA3, GBX2, GPSM2, HELLS, HIC1, IRF3, LHX8, LHX9, MAF, MAFA, MAFK, MCM6, MCM7, MECP2, MNT, MXI1, MYB, MYBL2, NCAPG, NKX2-1, NKX2-5, NKX3-1, NKX3-2, NOLC1, NONO, NR2F1, NR2F2, NR3C1, POLQ, PRDM1, PTTG1, RAD54L, RARA, RFX2, RREB1, RUNX2, SHOX2, SOX9, SP1, SPDEF, TAL1, TBX15, TBX20, TFAP2A, TGIF1, UHRF1, YBX1, YY1, ZIC1, ZIC2, ZNF219, ZNF423
